Paper: PMC5715016
Source: Rummagene, which extracts columns of genes from supplementary tables. Genes are given as human symbols even where the study used another organism, and not in the table's order.

Column: 41467_2017_2188_MOESM3_ESM.xlsx-S2_Peanut_Genes-Gene
Caption: Following data processing, normalization, and quality control, one outlier sample was removed (Supplementary Figure **1**)  Supplementary Data 1
Genes (2039): A2M, AARSD1, AATF, ABAT, ABCA1, ABCB1, ABCC5, ABCC6, ABCD2, ABCG1, ABHD16A, ABHD2, ABHD3, ABHD4, ABHD5, ABR, ABTB1, ACAA1, ACACB, ACAD9, ACAP2, ACOT9, ACOX1, ACSL1, ACSL3, ACSL4, ACSS2, ACTB, ACTMAP, ACTN1, ACTN4, ACTR5, ACVR1B, ACVR2B, ADAM10, ADAM19, ADAM9, ADAMTSL4, ADARB1, ADAT2, ADCY4, ADGRG3, ADGRG5, ADGRG6, ADH1A, ADM, ADPGK, AFF2, AFF3, AGAP5, AGBL5, AGMAT, AGO1, AGO3, AGO4, AGPAT2, AGPAT5, AGTPBP1, AGTRAP, AHNAK2, AIFM2, AIRIM, AJAP1, AKAP10, AKAP13, AKAP6, AKIRIN1, AKIRIN2, AKR1C3, ALDH18A1, ALDH2, ALDH3B1, ALDH6A1, ALDH9A1, ALDOA, ALG10, ALKBH2, ALOX15, ALOX5, ALOX5AP, AMBN, AMER1, AMIGO1, AMIGO2, AMMECR1, ANAPC5, ANGEL1, ANGEL2, ANK3, ANKEF1, ANKRD13A, ANKRD13C, ANKRD22, ANKS1A, ANO10, ANPEP, ANTXR2, ANXA11, ANXA2R, ANXA3, APAF1, APBB1, APBB1IP, APC, APLP2, APMAP, APOBEC3A, APOBEC3D, APOBR, AQP9, ARAP1, ARAP3, AREL1, ARF1, ARF3, ARFIP1, ARG1, ARHGAP24, ARHGAP25, ARHGAP26, ARHGAP30, ARHGAP9, ARHGEF11, ARHGEF40, ARID3A, ARID3B, ARL11, ARL8A, ARPC2, ARPC4, ARPC5, ARRB2, ARRDC4, ARSD, ARSG, ART1, ASAP3, ASB1, ASB2, ASB7, ASPH, ASPRV1, ATG14, ATG2A, ATG3, ATG7, ATG9A, ATOSB, ATP10A, ATP11A, ATP6AP1, ATP6AP2, ATP6V0B, ATP6V0D1, ATP6V1A, ATP6V1B2, ATP6V1C2, ATP8B2, ATRIP, ATXN1, AVL9, AXIN2, B4GALT1, B4GALT5, B9D2, BACE2, BACH2, BAG2, BAHD1, BAIAP2, BANK1, BASP1, BATF2, BAZ1A, BBS2, BCDIN3D, BCKDHB, BCKDK, BCL10, BCL11A, BCL11B, BCL2, BCL2A1, BCL6, BCL7A, BCOR, BDH1, BEAN1, BECN1, BEST1, BICD2, BICDL2, BIN2, BIN3, BIVM, BLM, BLNK, BLOC1S1, BLTP3B, BMAL1, BMX, BOD1L1, BPI, BRI3, BST1, BTNL8, BUB3, C11orf42, C12orf42, C12orf75, C17orf75, C19orf12, C19orf38, C1QTNF3, C1RL, C1orf21, C1orf226, C2orf68, C3orf18, C3orf62, C5AR1, C7orf25, C8orf33, CA4, CAB39, CACNA1E, CACNG6, CACUL1, CAD, CADM4, CALCOCO1, CAMK1, CAMK2D, CAMK2G, CAMK4, CAMKK2, CAMP, CANT1, CAP1, CAPZA1, CARD16, CARHSP1, CARS2, CASC3, CASP8, CASP9, CASS4, CBL, CBS, CBX1, CBX2, CCDC43, CCDC69, CCDC86, CCDC89, CCDC90B, CCL23, CCL4, CCL5, CCNC, CCNDBP1, CCNJL, CCNY, CCPG1, CCR5, CCR7, CCSER1, CD160, CD163, CD177, CD19, CD1D, CD2, CD200R1, CD22, CD27, CD28, CD302, CD46, CD5, CD55, CD58, CD6, CD63, CD70, CD82, CD83, CD8B, CD93, CDA, CDC123, CDC25B, CDC42EP4, CDC50A, CDCA7L, CDH23, CDIN1, CDK14, CDK19, CDK4, CDK5R1, CDK6, CDR2, CEACAM21, CEACAM3, CEACAM4, CEBPB, CELF2, CELF3, CEMIP2, CEP170, CEP19, CEP290, CEP63, CERS2, CERT1, CES1, CFAP92, CFLAR, CFP, CHI3L2, CHIC1, CHMP1B, CHMP2A, CHMP4B, CHMP7, CHST11, CHST15, CHSY1, CHUK, CIDEB, CIMAP2, CISH, CKAP4, CKB, CKLF, CLCN4, CLDND2, CLEC4D, CLEC4E, CLEC7A, CLIC1, CLIC5, CLIP1, CLK3, CLMN, CLTCL1, CMSS1, CMTM1, CMTM2, CMTM6, CMTM7, CNEP1R1, CNKSR2, CNN2, CNPY3, CNR2, CNTNAP3, COL9A1, COL9A3, COP1, COQ10B, COQ6, CORO7, COTL1, COX10, COX11, CPD, CPEB2, CPEB4, CPM, CPNE2, CPQ, CR1, CREB5, CREBBP, CREM, CRIM1, CRISP3, CRISPLD2, CRK, CRKL, CRLF3, CRTC3, CSAD, CSF2RA, CSF2RB, CSF3R, CSGALNACT2, CSNK1A1L, CSNK1D, CSRNP1, CST7, CSTA, CTAGE15, CTBP2, CTBS, CTDSP1, CTDSP2, CTSB, CTSD, CTSS, CTSZ, CUEDC1, CUL3, CUL5, CUX1, CXCL1, CXCL16, CXCR1, CXCR2, CXCR5, CXXC4, CXorf38, CYB5R1, CYB5R4, CYB5R5, CYBRD1, CYP1B1, CYP27A1, CYP4F3, CYRIB, CYSTM1, DAPK1, DAPK2, DBF4, DBNL, DCAF16, DCAF4, DCANP1, DCHS1, DCP1B, DCP2, DCT, DDB2, DDX17, DDX19A, DDX31, DDX55, DDX60L, DEF8, DEGS1, DENND1A, DENND2D, DENND3, DENND5A, DGAT1, DGAT2, DGCR2, DGCR8, DGKE, DGKG, DHCR24, DHFR2, DHODH, DHRS12, DHRS7, DHRS7B, DHRSX, DHTKD1, DHX35, DIP2B, DIP2C, DIS3L, DIS3L2, DIXDC1, DLX2, DNAJA3, DNAJB12, DNAJB6, DNAJC19, DNAJC3, DNAJC5, DNASE1L3, DNHD1, DNM2, DNTTIP1, DOCK2, DOCK3, DOCK4, DOCK5, DOCK8, DOCK9, DOK1, DOK3, DPEP2, DPEP3, DPP4, DPY19L3, DPY19L4, DRAM1, DRC1, DRC2, DSE, DTD2, DTX3, DTX4, DUSP1, DUSP22, DVL3, DYNLT1, DYRK2, DYSF, DZIP3, E2F3, EARS2, EBF1, ECE1, ECHDC3, EDAR, EDEM3, EDIL3, EEF2K, EEIG1, EEPD1, EGLN1, EID2B, EIF2AK2, EIF2B5, EIF2D, ELAPOR1, ELF2, ELFN1, ELL, ELMO1, ELOVL1, ELP2, ELP4, EMILIN2, ENC1, ENO2, ENO3, ENOSF1, ENTPD1, EPB41L2, EPHB4, EPHX2, EPS15L1, ERF, ERGIC1, ERLIN1, ERN1, ESYT1, ESYT2, ETAA1, ETF1, ETS2, ETV5, EVL, EXD2, EXOC6, EXOSC10, EXTL3, F11R, F2R, F5, FAABTP, FADD, FAM120A, FAM120AOS, FAM131A, FAM153A, FAM194C, FAM219A, FAM53C, FAM8A1, FANCC, FANCF, FAR1, FARP2, FARS2, FASLG, FBN2, FBXL13, FBXL20, FBXL3, FBXL5, FBXO21, FBXO33, FBXO4, FBXO41, FBXW2, FBXW8, FCAR, FCER1A, FCGR2A, FCGR3A, FCGR3B, FCGRT, FCN1, FCRL1, FCRL3, FCRL5, FCRL6, FCRLA, FEM1C, FES, FEZ2, FGD3, FGD4, FGFR2, FHIP1B, FHIP2A, FHIT, FKBP1A, FKBP5, FKBP9, FLI1, FLII, FLNB, FLOT1, FLOT2, FLT3LG, FMNL1, FMNL3, FNDC3A, FNDC3B, FNDC8, FNIP1, FOLR3, FOS, FOSL2, FOXC1, FOXO3B, FPR1, FPR2, FRAT1, FRAT2, FRY, FSCN1, FTH1, FUT7, FXN, FXYD6, FYCO1, FZD3, G0S2, G6PD, GAA, GAB1, GAB2, GABARAPL1, GALNS, GALNT14, GALNT3, GALNT7, GAPDH, GAS2, GATA2, GBE1, GBP6, GCA, GCC1, GDE1, GDI1, GEMIN5, GEMIN8, GFOD2, GGNBP2, GGT1, GHRL, GIT2, GK, GK3, GK5, GLIPR1L1, GLIPR2, GLRX3, GLT1D1, GLTP, GMDS, GMIP, GMPR2, GNAI2, GNAI3, GNB4, GNG2, GNLY, GNPNAT1, GNS, GOLGA2, GOLGA7B, GOLGA8A, GOLPH3, GON7, GORASP1, GPAT2, GPAT4, GPATCH2, GPI, GPM6A, GPR107, GPR108, GPR141, GPR160, GPR180, GPR20, GPR27, GPSM2, GPSM3, GPX3, GRAP, GRB2, GRINA, GRIP2, GRN, GSK3B, GSN, GSR, GTF2I, GTPBP1, GTPBP8, GYG1, GZMB, GZMH, GZMK, H2BC18, HACD4, HAL, HAPLN3, HAPSTR1, HAUS4, HAVCR2, HBP1, HCK, HCLS1, HDAC4, HEBP2, HECW2, HELB, HELQ, HEMK1, HEMK2, HERPUD1, HERPUD2, HEXB, HHAT, HIF1A, HIKESHI, HILPDA, HIP1, HIPK2, HIPK3, HIRA, HK1, HK2, HK3, HLA-DOA, HLCS, HLX, HM13, HMGB2, HNRNPA1L2, HOMER3, HOOK1, HOPX, HOXB3, HOXB4, HOXC4, HPCAL1, HPS4, HRAS, HRH3, HRH4, HS3ST1, HSD17B11, HSD17B12, HSDL2, HSH2D, HSPA1A, HSPA6, HSPBAP1, HTATIP2, ICAM3, IER3, IFFO2, IFITM2, IFITM3, IFNAR1, IFNGR1, IFNGR2, IFRD1, IFT54, IGF1R, IGF2R, IKBIP, IKZF2, IKZF3, IL10RB, IL13RA1, IL17RA, IL18R1, IL18RAP, IL1R1, IL1R2, IL1RAP, IL21R, IL23A, IL23R, IL32, IL5RA, IL6R, ILF3, IMPA2, IMPACT, IMPDH1, INCA1, INHBB, INKA2, INPP4B, INPP5A, INPP5D, INSR, INTS14, INTS2, IP6K1, IQCE, IQGAP1, IQSEC1, IRAG1, IRAK3, IRS2, ITGA4, ITGA5, ITGA6, ITGAM, ITGAX, ITGB2, ITM2A, ITM2B, ITPRID2, ITPRIP, ITSN2, IVNS1ABP, JAG1, JAKMIP2, JAML, JARID2, JDP2, JMJD6, JPT1, KANK1, KAT2A, KBTBD11, KBTBD7, KCNA3, KCNE1, KCNE3, KCNJ15, KCNJ2, KCNJ8, KCTD12, KCTD15, KCTD20, KDM2A, KDM3B, KDM4B, KDM5B, KDM6A, KHDRBS2, KHNYN, KIAA0232, KIAA0319L, KIAA0513, KIAA0825, KIAA1671, KIAA2013, KIF13A, KIF1B, KIF1C, KIF21B, KIF3C, KIF5B, KIF5C, KL, KLC1, KLF6, KLF8, KLHL2, KLHL3, KLHL42, KLHL6, KLHL8, KLK1, KLRC1, KLRF1, KLRG1, KMT2C, KNSTRN, KPNA1, KPNA5, KPNB1, KREMEN1, KRI1, KRT23, KY, LAMP1, LAMP2, LAMTOR1, LAMTOR4, LAMTOR5, LAPTM5, LASP1, LAT, LAT2, LATS2, LBH, LBR, LCK, LCP1, LDB2, LDLRAP1, LEF1, LGR6, LHFPL2, LILRA2, LILRA3, LILRA5, LILRA6, LILRB2, LILRB3, LIMD1, LIMK2, LIMS2, LIN7A, LIPN, LITAF, LMBRD1, LMLN, LMNB1, LMO2, LMTK1, LMTK2, LOC728743, LONRF1, LOXHD1, LPAR2, LPAR5, LPCAT1, LPCAT2, LPGAT1, LPIN1, LRATD2, LRG1, LRIG1, LRP10, LRP3, LRRC4, LRRFIP2, LRRK2, LRRN1, LSG1, LSP1, LST1, LTB4R, LTK, LY9, LYRM7, LYZ, MACROH2A1, MAEA, MAFG, MAGED1, MAGED2, MAGEH1, MAL, MAML1, MAML3, MAN1C1, MAN2A2, MANBA, MANSC1, MAP1LC3A, MAP2K1, MAP3K3, MAP3K5, MAP4K4, MAPK13, MAPK14, MAPK3, MAPKAPK2, MAPKAPK3, MARK2, MARS2, MAST3, MAST4, MBD2, MBD4, MBOAT1, MBOAT7, MBP, MCEMP1, MCF2L, MCF2L2, MCL1, MCM3, MCOLN2, MCPH1, MCTP1, MCTP2, MDFIC, ME2, MEFV, MEGF9, MEOX1, METRNL, METTL13, METTL16, METTL17, METTL2A, METTL3, METTL8, METTL9, MFN2, MGAM, MGRN1, MGST1, MICAL3, MID2, MIEF1, MINDY1, MIPEP, MIS18A, MKNK1, MKNK2, MLF2, MLKL, MLLT3, MMAB, MME, MMP25, MMP9, MMS19, MNDA, MNS1, MOB3A, MOSMO, MOV10, MPI, MPPE1, MPRIP, MPZ, MPZL1, MPZL2, MPZL3, MRNIP, MRPL24, MRPL46, MRPS25, MRTO4, MSANTD2, MSH2, MSI2, MSL1, MSRA, MSRB1, MSRB2, MTAP, MTARC1, MTERF4, MTG2, MTHFS, MTMR14, MTMR3, MTMR6, MTR, MTRFR, MTSS1, MTX3, MX2, MXD1, MXD3, MYH9, MYLIP, MYO16, MYO1E, MYO1F, MYO5A, MYO5C, MYO9B, N4BP1, NAA15, NAA40, NABP1, NACC2, NADK, NAGK, NAMPT, NAP1L2, NARF, NARS2, NAT9, NAV3, NBEAL2, NCALD, NCBP3, NCF1, NCF4, NCR1, NDEL1, NDST1, NEBL, NECAB2, NECTIN1, NECTIN2, NEDD9, NEIL2, NEK10, NEK6, NEK7, NEMP1, NEMP2, NFAM1, NFE2, NFE2L2, NFIL3, NFKBIA, NFKBIZ, NFX1, NFYC, NHS, NIBAN1, NID1, NINJ1, NIPA1, NIPAL3, NLRC3, NLRC4, NLRP12, NLRP3, NLRP7, NLRX1, NMI, NMNAT1, NMT2, NOCT, NOD1, NOD2, NOL6, NOL9, NOMO3, NOP2, NOP56, NOP58, NOTCH2, NPL, NPTN, NPTXR, NQO2, NR1D1, NR2C1, NR2C2AP, NR3C2, NR6A1, NRBF2, NRCAM, NRDC, NRXN1, NSD2, NSFL1C, NSUN7, NT5C2, NTAQ1, NTNG2, NUAK2, NUDCD3, NUDT16, NUFIP1, NUP188, NUP214, NUP50, NUP58, NUP88, NUP98, OASL, OFD1, OGA, OGFRL1, OGG1, OLIG1, OLIG2, OPLAH, OR2T33, ORAI2, ORC6, ORM1, ORMDL3, OS9, OSBPL11, OSBPL1A, OSBPL2, OSBPL8, OSCAR, OSGIN1, OSTF1, OTUD5, OXER1, OXSR1, P2RX1, PABPC4, PACSIN2, PADI2, PADI4, PAF1, PAFAH2, PAK1, PAK1IP1, PAK2, PAM, PANK2, PANX2, PAPSS2, PAQR8, PARM1, PARP15, PARP16, PASK, PATJ, PAWR, PAX5, PBX2, PCED1B, PCMT1, PCNX1, PCNX2, PCTP, PCYOX1L, PCYT1A, PDCD11, PDE4DIP, PDGFB, PDK3, PDLIM7, PDP2, PDPK1, PDSS2, PDXK, PDZD8, PEAK3, PECAM1, PELI1, PELI2, PER1, PEX11G, PFKFB2, PFKFB3, PFKFB4, PGAM5, PGD, PGLYRP1, PGM1, PGM2, PGS1, PHACTR1, PHC2, PHF12, PHF14, PHF2, PHF20L1, PHKA2, PHLPP1, PHTF1, PICALM, PIGM, PIGU, PIH1D1, PIK3C2B, PIK3CD, PIK3CG, PIK3R5, PILRA, PINK1, PINX1, PIP4P2, PISD, PITRM1, PJA1, PLA2G7, PLAC8, PLAGL1, PLAUR, PLB1, PLBD1, PLCB2, PLCG1, PLCG2, PLCXD2, PLD4, PLEKHA1, PLEKHG4, PLEKHM1, PLEKHM3, PLEKHO2, PLIN3, PLIN4, PLIN5, PLOD1, PLP2, PLPP5, PLPPR2, PLSCR1, PLXDC1, PLXDC2, PLXNA2, PLXNC1, PNMA3, PNOC, PNPLA1, PNPT1, POFUT1, POLR1A, POLR1E, POLR1F, POMGNT1, POR, POU6F1, PPFIA1, PPFIBP1, PPFIBP2, PPID, PPIE, PPL, PPM1B, PPM1D, PPM1F, PPM1H, PPM1J, PPM1K, PPM1M, PPOX, PPP1R12A, PPP1R12B, PPP1R15A, PPP1R18, PPP1R3B, PPP1R3D, PPP2CA, PPP2R5A, PPP3CA, PPP3CC, PPT1, PRAM1, PRCP, PRDM10, PRDM5, PREX1, PRKAR1A, PRKAR2A, PRKCA, PRKCB, PRKCD, PRKCQ, PRMT7, PROC, PROK2, PRR13, PRR5L, PRRG4, PRSS33, PRSS35, PSAP, PSD4, PSEN1, PSMD14, PSME3, PSRC1, PSTPIP2, PTAFR, PTCD3, PTEN, PTGDR2, PTGFRN, PTK2B, PTPDC1, PTPRE, PTPRN2, PTTG1IP, PTX3, PWWP2A, PXK, PXMP4, PXN, PYCR1, PYGL, PYHIN1, PYROXD2, QPCT, QSOX1, QTGAL, RAB11FIP1, RAB18, RAB1A, RAB20, RAB21, RAB24, RAB27A, RAB29, RAB31, RAB32, RAB33B, RAB35, RAB3D, RAB5C, RAB5IF, RAB7A, RABIF, RAC2, RAD23B, RAD50, RAD51D, RADX, RAF1, RALB, RALBP1, RALGAPA2, RAP1GAP2, RAP2C, RAPGEF1, RAPGEFL1, RARG, RASA2, RASGEF1B, RASGRF2, RASGRP4, RASSF2, RASSF3, RASSF5, RBFA, RBM19, RBM23, RBM45, RBM47, RBMS1, RBP7, RCAN3, RCBTB2, RCN3, RCOR1, RCSD1, REEP5, REPS1, REPS2, RESF1, RFC2, RFC5, RFFL, RFLNB, RFTN1, RFX5, RGL2, RGL3, RGL4, RGS2, RHOA, RHOG, RHOH, RILPL1, RILPL2, RIN3, RIOX2, RIPK4, RIT1, RLF, RMDN1, RNASE1, RNASE4, RNF114, RNF122, RNF13, RNF130, RNF135, RNF144A, RNF144B, RNF145, RNF146, RNF149, RNF157, RNF175, RNF19B, RNF24, RNF26, RNFT2, RNPEP, ROBO3, ROCK1, ROPN1L, RORA, RORC, RP2, RPAP1, RPS20, RPS6KA1, RPS6KA5, RPUSD4, RRAGD, RRP1B, RTF1, RTF2, RTN2, RTN3, RTN4, RUBCNL, RUNDC1, RUSF1, RUVBL1, RXRA, RXRB, S100A11, S100A12, S100A6, S100A8, S100A9, S100P, S1PR1, SAAL1, SAMD8, SAMSN1, SAP30, SAP30L, SARAF, SARDH, SASH1, SAT1, SBF2, SBNO2, SCAMP5, SCML4, SDCBP, SDF2, SDHB, SDR42E1, SEC11A, SEC14L1, SEC22B, SEC24D, SEL1L, SELL, SELPLG, SEMA3C, SEMA4A, SEMA4B, SEMA4C, SEMA4D, SEMA4G, SEMA5A, SEMA6B, SEMA7A, SERPINA1, SERPINB1, SERPINF1, SERTAD3, SESN2, SETD4, SETDB2, SF3A1, SFT2D1, SFXN1, SFXN2, SFXN5, SGPL1, SH2D1A, SH2D1B, SH3BP5, SH3BP5L, SH3GLB1, SH3KBP1, SH3PXD2A, SH3RF3, SHKBP1, SHMT2, SHROOM2, SIGLEC12, SIGLEC14, SIGLEC5, SIGLEC7, SIGLEC8, SIGLEC9, SIPA1L1, SIPA1L2, SIRPA, SIRPB1, SIRPB2, SIRPG, SIRT4, SIT1, SKAP2, SLA, SLC11A1, SLC12A6, SLC15A3, SLC16A3, SLC16A5, SLC16A9, SLC1A7, SLC20A2, SLC22A15, SLC22A23, SLC22A4, SLC23A2, SLC25A12, SLC25A15, SLC25A17, SLC25A32, SLC25A44, SLC26A8, SLC28A3, SLC29A1, SLC2A11, SLC2A3, SLC36A1, SLC36A4, SLC37A2, SLC37A3, SLC38A6, SLC43A2, SLC44A2, SLC45A3, SLC46A1, SLC49A3, SLC49A4, SLC60A2, SLC6A6, SLC71A2, SLC7A1, SLC7A11, SLC9D1, SLCO3A1, SLCO4C1, SMAD3, SMAP2, SMARCAD1, SMARCD3, SMCHD1, SMCR8, SMG5, SMG7, SMIM3, SMPD3, SMS, SMYD5, SNAP23, SNN, SNRK, SNRNP27, SNTB2, SNX11, SNX18, SNX22, SNX27, SOAT1, SOD1, SOD2, SORL1, SOS2, SP3, SPAG1, SPAG8, SPAG9, SPART, SPG21, SPI1, SPINK8, SPINT1, SPNS3, SPOCK1, SPON1, SPOPL, SPRED2, SPTBN1, SPTLC2, SPTSSB, SQLE, SQOR, SRA1, SRGAP2B, SRGN, SRPK1, SRPK2, SRPRB, SRSF4, SRSF9, SRXN1, SS18, SSH1, ST3GAL4, ST3GAL5, ST6GAL1, ST6GALNAC2, ST6GALNAC3, ST6GALNAC6, ST8SIA1, ST8SIA4, STARD10, STAT3, STAT5B, STAT6, STEAP4, STIM1, STK17B, STK40, STKLD1, STX10, STX3, STX6, STXBP2, SUCLG1, SUCLG2, SULF2, SULT1A1, SULT1A2, SUMF1, SUN1, SUPT20H, SUPT7L, SUSD6, SVIL, SVIP, SWAP70, SYAP1, SYK, SYT2, SYTL3, TACC1, TACC3, TADA2B, TAF10, TALDO1, TANC2, TAOK3, TARBP1, TBC1D1, TBC1D14, TBC1D2, TBC1D2B, TBC1D30, TBC1D4, TBC1D7, TBC1D9, TBKBP1, TBL1X, TBXAS1, TC2N, TCAIM, TCEA3, TCEAL1, TCERG1, TCF12, TCF4, TCF7, TCIRG1, TCOF1, TDP2, TDRD9, TECPR2, TESMIN, TESPA1, TET3, TFE3, TGFA, TGFBI, TGFBR2, TGM3, TGOLN2, THAP2, THBD, THBS1, THBS4, THEM4, THEMIS2, TIAM1, TIGIT, TIMM10B, TIMP1, TIMP2, TIRAP, TK2, TKT, TLE3, TLE4, TLR4, TLR6, TM6SF1, TM9SF1, TM9SF2, TMA16, TMBIM4, TMCC1, TMCC3, TMEM120A, TMEM121B, TMEM127, TMEM140, TMEM14A, TMEM154, TMEM164, TMEM165, TMEM170B, TMEM184B, TMEM185B, TMEM204, TMEM229B, TMEM33, TMEM43, TMEM50B, TMEM62, TMEM91, TMEM97, TMPPE, TMUB2, TMX4, TNFAIP6, TNFRSF10B, TNFRSF10C, TNFRSF12A, TNFRSF1A, TNFRSF1B, TNFSF13B, TNFSF15, TNFSF8, TNIK, TNIP1, TNK1, TNNI2, TNPO3, TOE1, TOGARAM1, TOM1, TOPORS, TOR1A, TOR1AIP1, TOR1B, TP53I11, TP53I3, TP53INP1, TP53INP2, TPCN2, TPD52L2, TPM3, TPM4, TPST1, TRABD2A, TRAF1, TRAF5, TRAFD1, TRAPPC8, TREM1, TREML2, TRIB1, TRIB2, TRIM25, TRIM32, TRIM33, TRIOBP, TRPC4AP, TRPM2, TRPM6, TSEN15, TSEN2, TSEN34, TSHZ3, TSLIG3A, TSPEAR, TSPO, TTC28, TTC39C, TUBA4A, TUBE1, TUBGCP4, TUBGCP5, TULP4, TUT7, TXN, TXNDC12, TXNIP, TYK2, TYROBP, U2AF1, UBA1, UBAP1, UBASH3A, UBE2G2, UBE2R2, UBE4B, UBIAD1, UBN1, UBP1, UBR2, UBTD1, UBXN2B, UCP2, UGGT1, ULK1, ULK2, UNC119, UPRT, UQCC1, URB1, URB2, URGCP, USB1, USP10, USP22, USP3, USP38, USP40, USP48, UTP20, VAPA, VASP, VAV1, VAV3, VCAN, VCP, VCPKMT, VDR, VEGFA, VENTX, VIM, VMP1, VNN1, VNN2, VPS37B, VPS4B, VSIR, WARS2, WAS, WASF2, WASHC2C, WBP1L, WBP2, WDFY3, WDFY4, WDR1, WDR36, WDR43, WDR47, WDR76, WDR77, WDTC1, WIPF2, WIPI1, WLS, WNT16, WNT5B, WNT7A, WSB1, WWC3, WWP2, XKR8, XPNPEP2, XPO6, YARS2, YIPF1, YIPF3, YKT6, YPEL3, YTHDC1, YTHDF3, YY2, ZBED11, ZBP1, ZBTB14, ZBTB24, ZBTB34, ZBTB42, ZBTB47, ZBTB5, ZBTB7B, ZBTB9, ZC3H12D, ZC3HC1, ZCCHC12, ZCWPW2, ZDHHC17, ZDHHC18, ZDHHC3, ZDHHC7, ZFAND3, ZFAND5, ZFP30, ZFP37, ZFP82, ZFYVE16, ZMYM3, ZNF106, ZNF132, ZNF135, ZNF197, ZNF200, ZNF202, ZNF232, ZNF236, ZNF281, ZNF287, ZNF30, ZNF320, ZNF345, ZNF354B, ZNF366, ZNF37A, ZNF391, ZNF395, ZNF467, ZNF485, ZNF501, ZNF516, ZNF519, ZNF528, ZNF529, ZNF544, ZNF548, ZNF549, ZNF552, ZNF554, ZNF555, ZNF558, ZNF563, ZNF568, ZNF570, ZNF586, ZNF600, ZNF607, ZNF675, ZNF683, ZNF688, ZNF697, ZNF70, ZNF714, ZNF740, ZNF746, ZNF776, ZNF790, ZNF792, ZNF80, ZSWIM6, ZSWIM8, ZYG11B, ZYX, ZZEF1
